Paper: PMC8420973
Gene lists read by software from the paper's tables and supplementary files (Rummagene). Names were converted to human gene symbols, whatever the organism studied; row order is not kept.

Column: OMCL2021-6290261.nxml--Gene
Caption: Univariate Cox regression analysis showed that 17 DEGs were significantly associated with survival (Figure **3**)  The coefficients of included genes obtained from multivariate Cox regression analysisCADM3LEPCD1BPDE1BCCL22ABI3BPIGLON5SELETGFB1
Genes (9): ABI3BP CADM3 TGFB1 CCL22 CD1B SELE PDE1B IGLON5 LEP
